Paper: PMC9652967
Source: Rummagene, which extracts columns of genes from supplementary tables. Genes are given as human symbols even where the study used another organism, and not in the table's order.

Column: 40364_2022_427_MOESM1_ESM.docx-1-Unnamed_0
Caption: level of DNA repair, we used the Hallmark DNA repair gene set, which have **1**  Additional file 1: Table S1. Gene included in the Molecular Signatures Database (MSigDB) Hallmark DNA repair gene set. Table S2. Thirty-four genes significantly associated with BRCA1-mutation consistently in both TCGA and METABRIC cohorts (AUC > 0.65). Figure S1. Histogram of BRCAness score in the TCGA and METABRIC cohorts. Figure S2. Association of BRCAness score with BRCA2 mutation in breast cancer. Figure S3. Breast cancer with a high BRCAness score was significantly associated with high levels of anti-cancerous immune cells infiltration. Figure S4. Breast cancer with a high BRCAness score was significantly associated with high levels of immune checkpoint index (ICI) score in the GSE96058 cohort. Figure S5. The association of mRNA expression of the BRCAness gene set with BRCA mutation in breast cancer cell lines
Genes (34): ADSL, AP2M1, ATP1A4, CBX2, CCDC125, CDC45, CDCA2, CENPO, CREB3L2, DNAJB11, ECE2, GORASP2, JOSD1, KCTD3, KRT222, LRRC28, MAOA, MAPT, MCM5, OTX1, POLG, POLR2H, PPP1R14B, PRC1, PRSS53, PSAT1, PSMD2, PTPRT, SNRPA1, ST3GAL4, TIMCC, TMEM150B, TRIP13, WARS1
